Paper: PMC11622318
Source: Rummagene, which extracts columns of genes from supplementary tables. Genes are given as human symbols even where the study used another organism, and not in the table's order.

Column: ENE-32-e16499-s005.docx-0-Gene; ENE-32-e16499-s005.docx-1-Gene
Genes (27): DCTN1, SMPD1, TMEM230, PARK7, PLA2G6, DNAJC13, VPS13C, EIF4G1, SYNJ1, GIGYF2, HTRA2, GBA1, SPR, PRKN, LRP10, PINK1, SNCA, CHCHD2, VPS35, DNAJC6, UCHL1, ATP13A2, LRRK2, POLG, RAB39B, FBXO7, VPS13A

Column: ENE-32-e16499-s008.xlsx-Hoja1-Unnamed_11
Genes (18): GBA1, PRKN, VPS13A, LRP10, FBXO7, SNCA, SMPD1, SYNJ1, DNAJC6, DCTN1, PARK7, PINK1, SPR, LRRK2, POLG, ATP13A2, PLA2G6, VPS13C

Column: ENE-32-e16499-s006.xlsx-Hoja1-Unnamed_11
Genes (13): PRKN, DCTN1, POLG, SMPD1, PINK1, LRP10, SNCA, LRRK2, SPR, ATP13A2, VPS13A, DNAJC6, GBA1

Column: ENE-32-e16499-s001.xlsx-Hoja1-Supplementary_Table_S5_Gene-burden_analysis
Genes (28): PRKN, PLA2G6, EIF4G1, TMEM230, FBXO7, ATP13A2, GBA1, VPS35, SYNJ1, SPR, HTRA2, LRP10, POLG, SNCA, LRRK2, PINK1, DNAJC6, GIGYF2, RAB39B, PARK7, SMPD1, VPS13C, CHCHD2, VPS13A, DNAJC13, GEN1, UCHL1, DCTN1
